Gene lists read by software from the paper's tables and supplementary files (Rummagene). Names were converted to human gene symbols, whatever the organism studied; row order is not kept.

Genes (8): JRK, JRKL, POGZ, TIGD3, TIGD4, TIGD5, TIGD6, TIGD7
Column: 13100_2020_Article_220.nxml--Group
Caption: Representative Genome Database, we found that pogo transposons underwent recurrent domestication in vertebrates. Over **1**  Features of pogo transposase domesticated proteins identified in vertebrateDBD domainTigger-derivedJRKLJRKTIGD5TIGD7CENPBD1pogoR-derivedTIGD6TIGD3TIGD4Passer-derivedPOGZ

Paper: PMC7386202
